Paper: PMC5573912
Source: Rummagene, which extracts columns of genes from supplementary tables. Genes are given as human symbols even where the study used another organism, and not in the table's order.

Column: AUR-10-1338-s001.docx-0-Gene
Caption: Figure S1. Pedigree of the Exome Sequenced Families. A: Cases related through their mothers. B: Affected siblings in nuclear family. Table S1. Variants identified in the 83 nDNA mitochondrial respiratory complex chain genes and shared by the affected exome of family. 1000Genome frequencies are only for “European” population. dbSNP132: database of Short Genetic Variation version 132  Click here for additional data file
Genes (8): ATP5IF1 NDUFV2 SDHA NDUFB9 UQCRFS1 NDUFS4 NDUFV3 NDUFS7
